Source: Rummagene, which extracts columns of genes from supplementary tables. Genes are given as human symbols even where the study used another organism, and not in the table's order.

Genes (703): ABHD18, ABHD2, ABR, ACBD4, ACP5, ACSL1, ACTA2, ADCK1, ADGRG1, ADK, ADM2, AFAP1, AFG3L2, AFMID, AGAP1, AGO4, AHNAK2, AKR1A1, ALDH1A3, ANGPTL2, ANGPTL4, ANK2, ANKRD10, ANKRD18A, ANKRD33, ANKRD50, APBB3, APOBEC3B, ARFGEF2, ARHGAP24, ARHGAP8, ARL2, ARL4A, ARLN, ASAH1, ASB2, ASB9, ASPH, ATP6V0E2, AURKB, AVPI1, AXL, B3GAT3, BACE2, BACH1, BAIAP2L2, BCAR1, BCO1, BFAR, BHLHE40, BHLHE41, BIRC6, BIRC7, BLOC1S3, BLOC1S6, BMF, BRI3, BRWD1, BTBD19, C12orf57, C15orf62, C2CD5, C2orf78, CACFD1, CALD1, CAMKK1, CAMLG, CAPN15, CARHSP1, CAST, CATSPERD, CAV2, CCDC148, CCDC43, CCDC6, CCDC78, CCDC97, CCNG2, CCR10, CD151, CD68, CD81, CDCA7L, CDH23, CDK10, CDK4, CELF1, CEMP1, CENPP, CERK, CFAP52, CFLAR, CGB8, CHKA, CHN2, CHRM4, CHST11, CIBAR1, CLCC1, CLCF1, CLCN6, CLCN7, CLDN12, CLEC11A, CLIC1, CLIP4, CLN6, CLN8, CLPTM1L, CLSTN1, CLTC, CLUH, CMIP, CNTNAP1, COA4, COMMD5, CPA6, CPQ, CPVL, CRYAB, CRYM, CSRNP1, CTDP1, CTNS, CTSA, CTSC, CTSL, CTTN, CUL5, CXXC5, CYC1, CYP17A1, DAGLA, DAZAP1, DBF4, DBP, DCBLD1, DCDC2, DCUN1D2, DDC, DDIT3, DDX39A, DEAF1, DENND4B, DEPDC1B, DEXI, DGKZ, DHRS9, DHX58, DIO1, DMRT1, DNA2, DNAAF2, DNAJB5, DOK7, DOP1A, DPY19L2, DR1, DTNBP1, DVL2, DYNLT4, ECHDC1, EDN2, EEF1A1, EEF1D, EEF2K, EFCAB10, EFEMP2, EFNA1, EIF3B, EIF4A1, ELAVL3, EML2, ENKUR, ENTR1, EPB41, EPHA5, EPM2A, EPS8L2, ESCO1, ESD, ESRP2, ETS1, EVA1A, EVPL, F13A1, FAAP100, FADS1, FADS2, FAF1, FAM124A, FAM25A, FAS, FASTK, FAT2, FAXC, FCHO2, FGFR4, FKBP5, FNDC8, FNIP1, FOSB, FOSL1, FOSL2, FSD2, FSTL3, FUS, FXYD2, G6PC3, GABARAP, GABARAPL1, GABARAPL2, GAL3ST1, GALE, GALNT9, GCK, GET4, GFI1B, GFM1, GGT1, GH1, GIPC1, GIPR, GLI4, GMEB2, GMFB, GNA13, GOLGA4, GPD2, GPNMB, GPR143, GPR45, GPRC5C, GPX4, GRIA4, GRN, GSE1, GSTP1, GTF2A1, GTF2H1, GUCY1A1, GYPC, H2AC25, H2BC26, HABP2, HAGHL, HBB, HBP1, HCFC1R1, HES1, HEXA, HEXB, HIF1A, HIP1R, HIRA, HK2, HMOX1, HNF4A, HNRNPF, HNRNPL, HPS5, HRH1, HS3ST1, HSBP1L1, HSD17B14, HSD3B7, HSPB2, HSPD1, HSPE1, HSPE1-MOB4, ICAM1, IFITM10, IGF2BP3, IGFN1, IKBKG, IL10RB, IMMP2L, INHBE, IP6K3, IRAK1, IRX6, ISG20, ITGAE, ITGAV, ITPRIPL2, JADE1, JADE2, KALRN, KCNAB2, KCNJ16, KCTD5, KDM4B, KDM8, KIFC3, KLHDC7A, KLHL21, KMT2E, KREMEN2, KRTAP2-3, LACTB2, LAMB1, LAMP1, LAMTOR5, LBH, LBX2, LCORL, LDHA, LFNG, LGALS2, LIMS1, LIPT1, LONP1, LONRF3, LRRC14, LRRC14B, LRRC58, LRRC8D, LSP1, LTAP1, LY6D, LY6E, LYPD6B, M6PR, MAF, MAGI2, MAP2K3, MAP3K7CL, MAPK6, MARVELD1, MARVELD3, MAT1A, MAX, MAZ, MBD6, MEGF9, MELTF, MET, METAP1D, METTL21C, MFSD8, MGAT5B, MID1IP1, MIDEAS, MIDN, MINDY2, MIOX, MLPH, MNT, MORF4L2, MOV10L1, MPV17, MRNIP, MRPL40, MRPS15, MSH5, MT2A, MTCH2, MTHFR, MXI1, MYO7B, NAA16, NAA25, NADK, NAGK, NAGLU, NAGPA, NAMPT, NAPA, NAPEPLD, NAV2, NCAPG2, NCOA4, NCOA7, NEDD4L, NELFA, NEU1, NEURL2, NEURL3, NHLRC1, NINJ2, NMRK2, NNT, NOL3, NOL8, NOTUM, NPM1, NR1D1, NR1D2, NRAS, NREP, NSMCE2, NUCLEOLIN, NUP50, OBI1, OR2A14, OR7A5, ORAI3, OSBPL1A, OSGIN1, OXCT1, OXT, PAAF1, PACSIN2, PAM, PARN, PATL1, PAXBP1, PCDH1, PCGF1, PCGF2, PDE1B, PDE4DIP, PDE7A, PDP2, PES1, PIK3AP1, PIKFYVE, PIM3, PKD1L2, PKIB, PKNOX1, PKP4, PLA2G6, PLAAT3, PLAU, PLCD3, PLCG1, PLD1, PLD6, PLEC, PLEKHM1, PLK3, PMP22, PMPCA, PNPLA3, POM121C, POP1, PPFIBP2, PPM1H, PPP1R18, PPP1R3E, PPP6R1, PRICKLE3, PRKAG2, PRMT2IP, PRR5, PRR5-ARHGAP8, PRR5L, PRR7, PRSS8, PSG3, PSMC4, PTH1R, PTP4A1, PTP4A2, PTPN6, PUM2, PWWP2B, QPRT, RAB11FIP5, RAB12, RAB17, RAB26, RAB42, RAB7A, RABGAP1L, RAD50, RAD51B, RAD51D, RADX, RALGDS, RAPGEF3, RASEF, RASGRP3, RBM15, RBM20, RBM28, RCAN3, RECQL4, REEP4, REPIN1, REV3L, REXO2, RFESD, RIMS1, RIMS2, RIN1, RIPK4, RNF13, RNF145, RNFT2, RORC, RPA3, RPL22, RPL27, RPP25, RRAGC, RRAGD, RSL1D1, RTN4, RUNX1, RXRA, S100A1, S100A13, S100A6, SASH1, SCD, SCGB1D2, SDC4, SEC16B, SEC23IP, SEMA4B, SEPHS2, SERPINE1, SETD6, SFT2D3, SH2D4A, SH2D5, SH2D6, SH3BP2, SH3PXD2B, SHPK, SIGLEC15, SIGLECL1, SIRPA, SLC16A3, SLC16A7, SLC17A5, SLC19A2, SLC20A1, SLC20A2, SLC22A11, SLC23A3, SLC25A10, SLC25A13, SLC25A18, SLC25A25, SLC25A26, SLC25A36, SLC25A40, SLC25A45, SLC26A1, SLC28A1, SLC29A1, SLC35A4, SLC35F6, SLC38A1, SLC38A6, SLC39A1, SLC39A13, SLC41A3, SLC43A3, SLC45A2, SLC45A4, SLC4A2, SLC5A10, SLC61A1, SLC67A1, SLC6A12, SLC6A15, SLC75A1, SLC7A1, SLC9D1, SLCO4A1, SLCO4C1, SLF2, SLFN5, SMG1, SMIM1, SMIM19, SMTNL2, SNAPC4, SNRPF, SNX13, SNX8, SOAT1, SOCS3, SOX12, SPAG7, SPAG9, SPATA12, SPATS1, SPATS2L, SPG21, SPNS1, SPNS2, SPON2, SPRED1, SPRED2, SPRING1, SPTBN1, SQSTM1, SRC, SRPX, SSH1, SSTR5, ST3GAL1, ST6GALNAC4, STAMBPL1, STARD9, STX3, STX7, STX8, SULT1C2, SULT1C4, SUV39H1, SYNPO, SYT3, SYTL2, TANGO2, TBC1D2, TBC1D22A, TBC1D5, TCN2, TFAM, TGFA, THAP7, THAP8, THEMIS2, THNSL1, THOC6, TIGD5, TIMM13, TIMM22, TIPARP, TJP2, TK1, TLL1, TM4SF19, TMCC2, TMCC3, TMEM144, TMEM184A, TMEM250, TMEM273, TMEM70, TMEM80, TNFRSF14, TNFRSF6B, TNFSF9, TNIP1, TOR3A, TRAPPC3, TRAPPC6A, TRIM47, TRMT5, TRNP1, TSC1, TSC22D1, TSGA10, TSPAN10, TTC39A, TTC39C, TUBB3, UBA52, UBAP2L, UBC, UBE2D3, UBE2Q1, UBE3D, UCKL1, UGDH, ULK3, UPP2, USB1, USP2, USP32, USP9X, USPL1, UTP11, UTP3, VAC14, VAT1, VCAN, VEPH1, VGLL4, VILL, VLDLR, VPS13C, VPS18, VPS26C, VWCE, WASHC2C, WASHC5, WDR62, WDR74, WTAP, XKR9, XYLB, YBX2, YDJC, YTHDF1, ZC3H6, ZCCHC8, ZNF185, ZNF319, ZNF441, ZNF620, ZNF76, ZNF778, ZNF787, ZNF823, ZNF84
Column: 13046_2019_1101_MOESM5_ESM.xlsx-S109_targets-GeneSymbol
Caption: immunoprecipitation coupled to deep sequencing (ChIP-seq). We identified 4219 peaks in UOK109 cells and 1**5**  Supplement S5. Predicted target genes of NonO-TFE3 in UOK109 cells from ChIP-seq. E-box sequence and distance from transcription start sites were analyzed using UCSC Genome Bioinformatics software. TSS, transcription start site. TTS, transcription terminal site. (XLSX 102 kb)

Genes (144): ABCD1, ABHD6, ACCS, ACCSL, AMH, ANAPC5, APPL1, ARHGAP22, ARHGEF2, ASIC2, ATP6V0E1, ATXN7L1, B3GAT3, BCAP31, BCAR1, BCL9, BLTP3A, BRMS1L, C16orf96, CACNA1D, CACNA2D1, CBX1, CCDC88B, CLASP1, CLVS2, CNKSR3, COMMD3, COMMD3-BMI1, COX14, CTCFL, CTDSP1, CYB5D2, CYP2R1, DNAI2, DNAJB8, DOC2A, DOCK1, DOT1L, EEF1A1, EFNA1, EIF4A3, EPHA2, FAAP20, FAM131C, FAM186A, FIBCD1, FICD, FLNC, FRAS1, GALNT10, GGCX, GOLM2, GTF2E1, HBB, HCN2, HNF1A, HSPB1, KCNIP3, KCNJ12, KCNK5, KDM3B, KLHL17, KPTN, LHX9, MAPK11, MAT1A, MAZ, MEF2D, MFAP1, MISP, MOB3C, MRC1, MRGPRE, MSI1, MUC12, MXRA7, MYCBP2, MYRF, NAA15, NAV2, NDUFC1, NEUROD2, NME8, NOC2L, NR2F1, PAQR5, PARVB, PATZ1, PGAP6, PGS1, PHGR1, PKD2L1, PLEKHG4, PLEKHG5, PREB, PRMT6, PROM1, PRRC2B, PSD4, PWWP2B, RABL3, RACK1, RASD2, RBL2, RBP3, REXO2, RHBDL1, RNF10, RNF168, RNF19B, ROGDI, RPS15, SAP30L, SECTM1, SIGIRR, SIGLEC15, SIRT4, SLC30A10, SLC35G3, SLC4A7, SNX32, ST7, STX6, TMCC2, TMEM134, TMEM150B, TMEM185B, TMOD1, TNIK, TUBA4A, TUBA4B, UTF1, UVSSA, VKORC1, ZBED4, ZMYND8, ZNF384, ZNF462, ZNF584, ZNF652, ZNF667, ZNF709, ZNF713, ZZEF1
Column: 13046_2019_1101_MOESM6_ESM.xlsx-UOK120_target_genes-GeneSymbol
Caption: and UOK120 cells were shown in Additional file 5: Supplement S5 and Additional file **6**  Supplement S6. Predicted target genes of PRCC-TFE3 in UOK120 cells from ChIP-seq. E-box sequence and distance from transcription start sites were analyzed using UCSC Genome Bioinformatics software. TSS, transcription start site. TTS, transcription terminal site. (XLSX 29 kb)

Paper: PMC6408813
